Paper: PMC12081288
Gene lists read by software from the paper's tables and supplementary files (Rummagene). Names were converted to human gene symbols, whatever the organism studied; row order is not kept.

Column: 41593_2025_1936_MOESM2_ESM.xlsx-supplementary_table_4-Supplementary_Table_4_Differential_expression_analysis_between_FCDII_patients_and_controls
Genes (89): SYT4, VAMP2, PHYHIP, NREP, KIAA1549L, IL1RAPL1, GRIN1, CRYAB, SPP1, FRMD5, CRMP1, PRKCB, SLC8A2, RGS4, CX3CL1, LDB2, UNC13A, ST18, ADGRL3, GLUL, PDP1, SIK3, STX1A, OLFM1, PHLPP1, ZBTB20, PRKAR1B, DST, SLAIN1, PLP1, WSB1, RPH3A, PIP4K2A, CNP, ADGRB3, ZBTB18, TMEM144, B2M, ATP5IF1, CELF5, MAP7, NUDT4, PRRT2, SLC44A1, SNCB, TCF12, HIVEP2, CA10, CACNB4, MAN2A1, EDIL3, RAB3A, SCD, CAMK2B, CAP2, THY1, SPOCK3, RPL41, NUAK1, TMEM165, ERBB4, CAMK4, GDI1, CAMK2A, HOMER1, ERBIN, CALY, NPTXR, NRGN, CLDND1, SYP, ATP2B2, PPP2CA, FBXW7, FRYL, HPCA, TF, NRXN2, CHN1, QKI, ARPP19, EGR1, LMO4, MBP, CTNNA3, DPYD, CDK5R2, NCALD, SHTN1

Column: 41593_2025_1936_MOESM2_ESM.xlsx-supplementary_table_4-Unnamed_6
Genes (54): SERPINE2, KIF13A, NPAS2, CTNNA3, KAZN, CALN1, ENC1, HIP1, CAP2, PTPRT, ARHGAP10, PLP1, PDE4DIP, MLIP, RASGEF1B, ZBTB18, LRMDA, ARPP19, CNTN5, KCNB2, PEX5L, TRPM3, CPNE8, PDE10A, NWD2, NREP, HDAC9, CAMK4, CAMK2N1, TUBA1B, GRM3, RPH3A, SMYD3, NRGN, PCDH15, ZNF804B, SPRED2, ADGRL3, ZNF385B, PDE7B, RARB, CPNE4, PRKN, CA10, HOMER1, SPRED1, NPTXR, HIVEP2, FAM163A, RFTN1, CCBE1, CACNB4, RPS6KA5, CLSTN2

Column: 41593_2025_1936_MOESM2_ESM.xlsx-supplementary_table_4-Unnamed_12
Genes (48): HSP90AB1, ETV1, NPTXR, PLP1, SMYD3, OLFM1, TUBA1B, ALDOA, GABRG1, RPS6KA2, PHYHIP, ANKUB1, HOMER1, HPCA, BEX1, PRKN, PDE7B, SYT4, CTNNA3, CHN1, RAB3A, NWD2, HIVEP2, ADAMTS16, ADGRL3, SPRED2, ZBTB18, SPRED1, PHLDB2, DIRAS2, TSPYL1, CALM3, EGR1, CALN1, DSCAML1, CAP2, SNCB, THY1, NPTX2, YWHAG, NRGN, ARPP19, NREP, FLRT2, UST, TMSB10, STMN1, CHN2

Column: 41593_2025_1936_MOESM2_ESM.xlsx-supplementary_table_4-Unnamed_18
Genes (27): PLP1, SPRED1, ADGRB3, UST, TUBA1B, HIVEP2, CAP2, CNTN5, NRGN, PRKD1, COL26A1, CHN2, ETV5, PDE10A, ARPP19, ILDR2, FLRT2, NPAS2, CACNB4, RPH3A, SPRED2, PRKN, ANKUB1, SHC3, RXFP1, HOMER1, COL24A1

Column: 41593_2025_1936_MOESM2_ESM.xlsx-supplementary_table_4-Unnamed_24
Genes (21): MAFB, ATP1A3, SNCB, BACH1, DYNLL2, LARGE1, ANKUB1, NAP1L3, TF, SMYD3, PRKN, HSP90AB1, PEG3, PLP1, SYN3, RAB3A, PAPPA, GALNT17, CTNNA3, UBE3A, CALM3

Column: 41593_2025_1936_MOESM2_ESM.xlsx-supplementary_table_4-Unnamed_30
Genes (15): ADGRB3, PRKN, UBE3A, ANKUB1, LARGE1, NAIP, PDE8B, PDE10A, CXCL14, ANKRD55, PLP1, CTNNA3, NAP1L3, ALDOA, TF

Column: 41593_2025_1936_MOESM2_ESM.xlsx-supplementary_table_4-Unnamed_36
Genes (85): TNC, B2M, FKBP5, MT1X, CTNNA3, FILIP1L, L3MBTL4, SPP1, OSBPL11, MFGE8, PLEKHA5, GSN, ELL2, PSD2, TF, SPON1, C10orf90, KAZN, GFAP, TTLL7, GABBR1, PLP1, CSPG5, SHTN1, VAV3, ANKRD28, ATP1B2, NDRG2, GAB2, RNF150, RDX, PTGDS, SLC44A1, DPYD, RGMA, PRUNE2, TPD52L1, GPR37L1, NCAN, MBP, ITGB4, AGBL4, IL1RAPL1, WDR49, LRRC7, LHFPL6, BRINP2, ITGB8, PDE4DIP, OGFRL1, DPP10, TENT2, PAM, PTN, PPFIA2, PLPP1, LRMDA, PRKCQ, ACSS3, NKAIN2, MMD2, MAP7, WIF1, KCNJ10, ATP9A, ANKUB1, CALN1, ASPNAT, PGCKA1, PAQR8, GRM3, LRRC3B, PLCE1, RAPGEF3, BCL2L14, ERBIN, CD44, SERPINE2, SLC14A1, USP54, COL5A3, FRMD5, VEGFA, AKAP6, RNF19A

Column: 41593_2025_1936_MOESM2_ESM.xlsx-supplementary_table_4-Unnamed_42
Genes (37): LRRTM3, HSPA1A, CNP, ZNF652, PTGDS, KCNMB4, CHN2, KHDRBS3, MYH11, CHRM5, CLU, CLDN11, CDH13, ZNF365, SLC7A14, SPINT2, ZBTB16, HSPA1B, ANKUB1, CPB2, EVA1C, CRYAB, ERBIN, FMNL3, BCL2, HAPLN2, RYR2, SGK1, ENO4, TRIM13, GRID2, FNIP2, CDH19, ZNF565, B2M, FKBP5, PIGC

Column: 41593_2025_1936_MOESM2_ESM.xlsx-supplementary_table_4-Unnamed_48
Genes (58): TRIM13, ACSL1, GAREM1, SLC11A1, DPYD, CHSY3, TF, SCD, CTNNA3, VRK2, CPM, CPED1, IFI44L, ANKUB1, CHKA, OPRM1, SGK1, CLU, PLAT, CNP, FAM177B, NAALADL2, ZBTB16, IL1RAPL1, LPAR6, PRKN, PLP1, TG, PSMA1, FAR2, TMEM144, MYO1E, GLDN, CCNH, INSR, HSPA1A, KLF7, TLR2, PLCL1, KCNMA1, DLEU7, FKBP5, MAF, KLHL5, P4HA1, MED12L, CARMIL1, PRKCH, CRYAB, GPM6B, DOCK5, EDIL3, NHSL1, SLC1A3, BROX, HSPH1, IRAK3, TMEM165

Column: 41593_2025_1936_MOESM2_ESM.xlsx-supplementary_table_10-Supplementary_Table_10_Dysregulated_genes_in_mutation-detected_Mut_vs_reference-detected_Ref_nuclei_from_FCDII_patients
Genes (293): RIMS2, UBE2W, TMEFF2, AKIRIN1, RNF34, NWD2, PIK3R1, FKBP8, PPP2R2C, TUSC2, CDH12, MIA2, CTNNA3, SLC1A2, CACNA1E, FAT3, ADAP1, PTPN11, NAPA, HYCC1, JUND, PRKAR2B, PDE2A, COPS4, FYTTD1, ANKRD10, PID1, MRPL57, PGAP1, BRINP1, TSLIG3A, SSX2IP, CDH7, UNC5D, RALYL, AP2M1, IQCJ-SCHIP1, CSTPP1, NEFL, BNIP3, GRK3, FAM81A, TMCO1, KCNB1, MSMO1, GTF2H1, SLC1A1, DMXL1, RNF41, NIPA1, PGBD5, GALNT1, SNCG, NUCLEOLIN, FJX1, ATP1A3, PCNX1, QKI, COX7A2L, ZYG11B, GRSF1, ARMH4, ACYP2, STX12, PLEC, PARM1, PEG3, AEBP2, CD24, NFIA, PCGF5, ICA1L, TRIO, LSM14B, PGK1, CHSY3, SLC23A2, NSG1, NRN1, CD99L2, RPS8, LIN7B, PRKRIP1, LRP11, SCN8A, PBX1, OPA1, CYFIP2, FNIP2, RASSF4, CXADR, RGS6, CROT, CPEB3, SMYD3, EIF4B, GOLGB1, NIPSNAP3A, TMEM263, SLC38A1, GCA, SSTR1, LRFN5, NEBL, SPCS1, IPO5, COX7A2, SRGAP3, USP15, BRMS1L, KRAS, RNF11, ARNT2, PKP4, PPM1B, ACTR2, RASGEF1B, AKAP13, MEF2A, GABRA4, CBR4, TMBIM6, HNRNPAB, MICU1, AGPAT1, ABCD3, NUCKS1, WDR7, MYO10, TLE4, TXNDC16, RDX, RPS15A, LIFR, FBXL5, RAP1GDS1, SLC20A2, ITGB8, CNNM1, RYBP, SCG3, BTBD8, PRR7, STARD4, ASPH, TTBK1, TMEM144, CDS1, FRS2, MPC1, ZRANB1, TMEM59L, NDUFS5, HP1BP3, NUP58, KHDRBS2, TFRC, FMR1, MICU3, TMEM160, PDZD2, CAB39, PLEKHA6, TSPAN3, NAMPT, SCRN1, MAP7D2, ST8SIA1, DHCR24, TUBB4B, NKAIN2, ATP5F1B, PDCD6IP, SUCLA2, FRYL, ISLR2, ANKRD17, FAM13A, CNOT7, DIP2B, RNF38, SNX10, GNG2, SLC30A3, CNTN4, ARMC1, STOX2, ATRNL1, MOBP, ARFGEF1, LNX1, DLD, POLR2B, CPNE4, CTNNA2, GRIN3A, NDUFAB1, SYT17, GOT1, FBXO34, CCAR1, ICE1, RAB11A, PACSIN1, C6orf89, HTRA1, OSTM1, CCDC47, REEP5, PCP4, APBB1, OLIG2, UNC80, SMAP1, IGSF8, HMGCS1, TMTC1, ADAM23, HIGD1A, PPM1G, SQLE, EIF1B, PTGES3, DDX18, EIF4E, SYNGR3, SYNPR, TLK1, HNRNPM, ALDH2, COX7C, GPR137C, VDAC1, PLP1, DNAJC10, LPIN2, FAM8A1, PTPRG, C1orf216, ILF2, RAB3C, CASD1, SON, DNM1L, MAOB, CLTA, CUL1, FUBP1, YAF2, PLPPR5, NEFM, GPX4, IPO11, NME7, CCT2, ELMOD1, NTNG1, CNTN3, ADD2, GSTA4, NDUFB6, TSPAN14, ATP6V1D, SIK3, PLCG2, KCNJ6, WAC, CHD9, HECTD2, TMEM65, BCAS2, GLS, SYNJ1, EEF1A2, RAB6B, IFIT1, POLR2L, RC3H2, RTN4R, RPLP2, COPE, TCAF1, KIAA1217, RPL5, CDC42, MYL12B, RASAL2, NNAT, NAP1L3, TPPP, DAB1, VPS53, ZBTB20

Column: 41593_2025_1936_MOESM2_ESM.xlsx-supplementary_table_10-Unnamed_6
Genes (123): SLC17A5, PTPRS, PDE1C, PURB, TMX3, FBXW7, CDC14A, COL11A1, MT1G, PLAGL1, XYLT1, DIO2, NCAN, CWF19L2, GABRA2, S100A16, PFKFB2, KCNE4, LIX1, JAK2, RPL35, TRIP4, KLHL21, PIP4P2, TMEM108, NAPG, MSMO1, NELL2, HKDC1, HMGCS1, OGDH, FBXL3, KCNN2, HPSE2, CDH2, CST3, FBXO34, CFAP47, DMGDH, KCNC1, WBP2NL, USP14, UBE2E2, FGFR3, LMO2, CHD6, CD38, ORC2, SLC25A48, N4BP2L1, WIF1, STOM, PAQR3, ELOVL2, COBL, IL7, DLD, NPHP3, SERPINE2, LYST, SYBU, AHDC1, NUMA1, MEAF6, TNR, C3orf70, ZDHHC14, CALD1, MAP1B, PPP4R3A, KCND2, SPARC, PMS1, FRMD5, PRR5L, MTERF1, CNTN2, TPD52L1, DRC11, ZNF429, BCAS1, RIMS1, ACTR10, FKBP5, PIP4K2B, EYA1, ATCAY, ENOX1, ANKRD7, ST6GAL2, ITM2B, PRKAR1B, PHYKPL, KDM4C, PKIB, TBCB, STXBP6, TTC23, VAV3, DDX59, LONP2, DCN, ELF1, TRPM3, RPL15, CXCL14, CUBN, CSPG5, HHATL, NUDCD3, ALDH1A1, SVIL, SHC3, SERGEF, SLC71A2, ERGIC2, MAP2K2, ETNPPL, MCM9, CDIP1, AGPAT5, EXOC7, KAT6B

Column: 41593_2025_1936_MOESM2_ESM.xlsx-supplementary_table_10-Unnamed_12
Genes (37): SLC22A17, NSF, ARPP19, CUX2, GRIN1, UBC, CALM2, NEFM, KLHL32, NEFL, NNAT, CCDC144A, NTNG1, ZFAND6, CXADR, STMN2, QKI, NPDC1, VAMP2, RASGEF1B, FXYD6, SP100, PEG3, SEMA3C, CNTNAP3B, DHFR, LRP4, RAP1GAP, PRRT2, MOAP1, SEMA6D, LPCAT2, FNIP2, VOPP1, CAMKMT, VIM, EEF2

Column: 41593_2025_1936_MOESM2_ESM.xlsx-supplementary_table_10-Unnamed_18
Genes (242): REST, HEATR3, NUP85, CFL2, NECAP2, TRPM7, GGT7, FADS2, PAK1, KDM2A, CDS2, CLSTN2, USP22, NFIC, ITGB3BP, CREM, PARD3, VWA8, GBF1, EIF2B1, ZNF24, SMIM8, HNRNPH3, RIMS2, XPO4, GGNBP2, ASCC1, USP12, ACAP2, ANKS3, LYPLAL1, TSC2, PRR14L, EDEM3, ASH2L, SLC9D1, FAM3C, ASPHD1, ZFAND5, ATG7, IPO13, IGF1R, NXPE3, SF3B3, UVSSA, ZBED5, CWC25, UNC79, TRMT1L, GMDS, SON, PSAP, TPK1, METTL25, SNAP91, AOAH, NIPAL3, RCBTB1, RAB11FIP2, NFIB, PKIG, BORCS5, PHF11, CPB2, AHCTF1, RNF185, PARG, CPSF7, RNF149, TBC1D9, XPR1, NIM1K, ARID1A, ZNF608, SNAP25, ARMCX4, DSEL, SKIC8, ELP3, SETX, ARIH1, CMC1, GPI, MSL2, RSF1, TPP2, SLC4A8, PPP1R21, RPL35, SREBF1, WASF1, CXXC5, KDM5D, ME2, MTREX, ELOVL7, NBAS, ACSL3, SVEP1, PLAA, SCLT1, NDEL1, ATP6V1C1, ESCO1, KCNMA1, MIA2, SPSB1, TBC1D32, SLC1A2, LDLRAD4, TLK2, TERF1, BDP1, NOL10, KDM6A, PPP4R3B, NEFM, BABAM2, SARAF, TGFB3, ZNF488, PCNP, HNRNPA0, ATXN7L3B, MCU, DPYSL5, GPC5, COP1, STAT5B, SLC4A1AP, NEFL, CNNM2, GOLGB1, ARL17A, CRYAB, INTS6L, FAM222A, NFKB1, NDUFA5, RABEP1, ME1, NDUFA10, TMBIM4, KPNA3, RPL37, PPP6R2, ARFIP1, ASB8, SPTAN1, LANCL2, S100B, SLC35D1, CCDC146, MBNL1, PNMA8B, ATP6AP2, DKK3, SLC30A9, KLC1, ACTR3, MTOR, SCO1, SCARB1, NAA15, DDX24, RAF1, WDR70, RASGEF1C, CEP44, GTF2F2, DIXDC1, CYP27A1, HECTD1, MTMR10, C14orf132, RAB2A, ZBTB35, HACE1, RPL14, CA2, ERC2, DCAF6, SMYD3, MTA3, CCDC82, MAP2K1, VMP1, RASA1, PEA15, UNC13B, CARS2, INTS13, USH1C, DNAJC9, ZNF862, RUFY1, JAKMIP2, CCDC112, OTUD4, NFIX, LTAP1, CDC40, TYRO3, ZNF365, CELF4, PAIP2, CHL1, ACSBG1, EFCAB11, DHTKD1, SPESP1, LTN1, PLEKHA5, TSC22D2, YWHAG, ADAM10, UBE4A, EPB41L3, PTPRJ, ANKUB1, IGSF11, PRMT2, TSPYL1, APBA1, LONP1, ATP2B4, SATB2, USP4, CCDC122, ARMH4, FRY, COL9A2, PRKCE, RAB3C, TCEAL4, CFL1, EPG5, XPO7, PDZD2, NDUFS1, NSMAF, HSPA2

Column: 41593_2025_1936_MOESM2_ESM.xlsx-supplementary_table_11-Unnamed_7
Genes (250): TUBB2A, PAPLN, RPS27, STMN2, AGBL4, CPNE8, BMPR1B, HSPH1, RPS15, AHNAK, WDR49, CYBRD1, SDCCAG8, TENM2, RPL18, CDHR3, GABRB1, ATOSA, TF, WDR59, RPL13A, ANKRD28, COL5A3, ORC3, HSP90AB1, ADGRB1, IFIT1, VEGFA, EIF2AK2, ABCA1, PLPPR4, CACNB2, FAR1, RPLP2, ZFP36L2, RPS6, LUZP2, MOG, DCC, IFI16, IMMP2L, ELL2, USP9Y, C1QTNF4, PIK3C2A, DIO2, GSTCD, RPL10A, SYT14, NEK7, NELL2, AIF1L, EFEMP1, FGF1, CALY, RPLP1, UBAC2, MFGE8, ANKFY1, HIPK3, PAM, RNF13, CNKSR2, MGST1, SUMF1, LRBA, ARHGAP26, MBP, STOX1, KIAA0825, NRXN2, NLGN4Y, JUN, HERC6, ERBIN, PCSK5, RPS2, RPL37A, TMEM132D, RPL18A, NWD1, MAP7, TMEM144, STPG2, MT1E, RPL23A, NSG2, ADGRA3, RPS24, KCNN3, TUBA1A, CLIP4, XRCC4, XAF1, TMEM87A, MOXD1, USP54, RPL13, ETV5, HSPA8, CACNA1C, SEZ6L, OLFM1, COL4A5, PRRX1, TPST1, IFI44L, TTLL7, GAB1, RPL19, FRMD4A, RTN1, HSP90AA1, RPL38, TRIP12, RPL3, DGKZ, PLSCR4, LRRTM4, ENPP2, GNA14, DENND4A, GRIN2B, ANXA4, NALCN, SORL1, ITPKB, RPL5, MGA, TXNRD1, CD38, STMN1, RACK1, IFI44, RPS11, FRMD5, RPS18, RPL32, PLP1, LRRC7, SLC16A9, RPS25, KLHL32, MEF2C, ANO5, KIAA1671, DAB1, SLC44A1, DNAH7, TMEM232, FTCDNL1, PER3, SYT4, ENTREP1, RPL15, RPS9, LY6H, C10orf90, NKAIN2, SCG5, MDGA2, AGT, LGR6, TMSB10, ID2, KCNQ3, RPL10, LRFN5, PFKFB2, RAD51B, CLYBL, TPT1, ST18, ACSS3, FRMPD2, TUBB, RPL11, CXCL14, MT1X, MT2A, RPL28, SESN3, UTY, HSPA1A, SMARCAD1, OSBPL11, EML6, EPB41L4A, ETNPPL, SPART, RPL31, IFT88, HNF4G, TUBB2B, PHF3, AKAP6, TXNIP, PLCG2, PPM1K, DRC11, FAM169A, IFI6, COLEC12, TPD52L1, PTPRT, RGS7, RPS8, ABCC9, GSN, SYT1, HES4, ENC1, GAB2, DNAJC6, COG5, TUBA1B, KDM5D, RPS5, MOBP, HSPA5, DPYSL5, PIAS1, MCF2L2, CCK, LYPLAL1, PAMR1, DPP10, ITGB4, ALDH1A1, LIMK2, NMD3, CHGB, SLC24A3, EFNA5, RAB30, MAN2A1, RNF19A, EFCAB6, CALN1, FKBP5, UQCRB, LIX1, SERPINI2, UNC80, ATP1B1, ZNF609, CYP27A1, MYOM1, STAT1, INPP4B

Column: 41593_2025_1936_MOESM2_ESM.xlsx-supplementary_table_11-Unnamed_13
Genes (361): SLC25A36, ANKUB1, SREBF1, NRIP1, VPS45, ATAD2B, RC3H1, LIPA, NEFL, UBE2E1, CLSTN1, SEMA4D, PSME4, PPM1K, RPS6KC1, ESYT2, HEPN1, ARAP2, GLDN, HIPK2, NEDD4L, DPH6, DMXL1, CMSS1, BDP1, ANAPC16, USO1, TCF12, ALMS1, CSRP1, CCDC122, ANKRD36B, POLK, SESTD1, SORL1, RPL6, URI1, KIF6, MIPEP, RSRP1, RABGAP1L, KIF13A, DHX29, JUND, CECR2, MORC3, FBXO21, PLS3, AFF4, MLH3, SAMD12, APLP1, PIGC, FMN1, PNN, ATG14, ZNF721, PHF14, CYREN, PFDN5, MAG, CDC42BPA, TMEM135, TNRC6A, ZNF565, COBL, SLC17A7, OTUD7A, ST3GAL5, EXOC6B, JAZF1, FUBP3, JMJD1C, TMEM165, ZRANB2, RPL36, HSP90AA1, STK3, MEGF10, SVEP1, DNAJA1, TAOK1, GLCE, COL4A5, ST18, EXT1, SARAF, CREB5, NAALADL2, MTMR7, RTN1, ZRANB3, WDR44, HNRNPDL, MED27, ENOSF1, WWC2, RHEB, PDE8A, HMGB1, GAPVD1, PPP2R2B, HSPA1A, STOX2, CTNNA3, HSPA1B, LPGAT1, SORCS2, SPATA6, AGO4, DDHD1, STMN1, RPL18, SMARCA5, TBC1D22A, PLEKHA1, RPL13, SPARCL1, BTAF1, PHACTR4, DDX50, UHRF2, BACH2, PRKDC, PLD1, POLR2F, RPL23, ARPP19, RYBP, NSMCE2, SPART, ZFYVE16, UTY, PTGES3, CDC42BPB, MTREX, ATP2B2, CNDP1, GPM6A, IL1RAPL1, NLGN4Y, ATP2A2, ULK2, MARK3, PAK2, ACSL3, PHLDB1, KCNMA1, STMN2, STXBP3, WRN, KLHL32, SCAF11, SH3D19, TLE4, SELENOW, STX7, RGL1, ZNF91, HECTD1, GRIN2B, ARHGEF37, ZNF462, LRRC4B, FRMD4B, SERPINI1, BCAS1, TUBB2A, PAN3, CARNS1, HGSNAT, SMAD2, GAS7, SRP54, CYP7B1, SLC4A8, IMMP2L, COMMD10, PIBF1, TRIM59, PDE1A, B2M, PRKD1, LARP6, PLEKHG3, MBTD1, ABCA6, CASK, PHYHIPL, WSB1, MFN1, FBXO7, C10orf90, TESK2, UBB, CPB2, PER3, SNRNP70, MTHFD1L, ENPP2, TMTC4, SLC35D1, ANKRD26, NRGN, RPL15, EVI5, ZKSCAN1, ZBTB35, SHROOM4, VPS13B, PTBP2, GABRB3, GRIK2, TMEM235, WDR43, RTN3, ST6GALNAC3, TOGARAM1, PPFIA2, LMO4, ADD1, ATP1A3, NOVA1, RCBTB1, DPP10, FNBP1, SCFD2, SEC11C, RAB11A, TRIM13, CD9, MAP2, LPAR1, ANAPC5, ZNF621, FBXW7, ASCC3, CCNYL1, RBPJ, CDK5RAP2, ADAMTS18, TF, UNC79, ATRNL1, CNTNAP4, RPRD1A, HSPH1, GOLGA4, GNG7, ABTB2, KLHL5, SYP, ENC1, GRIK4, OGFRL1, KCNH8, MEF2A, UBC, CREBZF, ATG4C, TMEM232, NPY, PIGU, DIS3L2, PTS, LIN54, RASA1, BIRC6, PDE4B, CARF, SLX4IP, USP8, GRM5, SENP6, SYT1, LIN52, LDLRAD4, RANBP17, DENND5A, RPS27A, DNAJB6, CLIC4, PIEZO2, RAP1A, PIK3C2A, WDPCP, FTCDNL1, YWHAG, FBXW8, LAMA2, ABCA8, CAMK2B, TP53TG5, NPAS3, RPS11, PIGN, TUBB, MYO1E, STIP1, TPT1, PLEKHH1, SNCA, SUMF1, PPP1R12A, TMSB10, SEC14L5, CCDC138, USP9Y, SECISBP2, CHORDC1, SLCO3A1, ATP6V0B, HHIP, MEF2C, PPP2R3A, SRSF5, SAMD4B, ENO4, DNM1L, SHPRH, GALNT13, VSNL1, LRRTM3, CEP170, PDE10A, SIK3, FNBP4, FUT9, DTNB, FAM228B, DNAJB14, SLC9B1, ITM2B, SLC7A14, SRSF10, NDRG1, ZNF365, RSRC1, GPR158, YEATS2, FBXL17, GAPDH, TRIM2, CIRBP, CPE, SPATA22, ASXL1, ANKS1B, PSEN1, HSP90AB1, RPS2, HYCC1, ETV6, MOG, CCPG1, FBXL7, CD55, CCDC91, SRRM1, MAP3K13, SRGAP3

Column: 41593_2025_1936_MOESM2_ESM.xlsx-supplementary_table_11-Unnamed_19
Genes (232): ZC3H6, FMN1, KDM5D, HLA-DQB1, OSBPL3, CD83, HLA-B, CD300A, ZBED5, NPY, GLG1, GPM6A, PDE1A, HP1BP3, RASGEF1C, B2M, TLK2, P2RY6, SH3BP2, XAF1, SAMD9L, HLA-DRB1, RPS6KA3, CLDN11, PER3, DNM3, MTSS1, ZNF75D, TRAF3, SAP30BP, DDX60L, USP9Y, SOCS6, TTLL7, DDX60, OXR1, MX1, USP45, LIPC, COTL1, AZIN2, NEDD4L, STMN2, MDM2, NAV2, NRXN1, COA1, CEBPD, IFI44, MAF, CD74, PCNX2, SEC14L1, KCNK13, METTL15, TENM4, CMTM7, ERC2, SAMHD1, AFG2A, MERTK, DHX36, EDIL3, ZEB1, SUMF1, KLHL5, P2RY12, OPRM1, STAB1, TMEM156, SPG7, MRC1, ABHD3, OR3A2, HLA-DPB1, EED, FGGY, ERMN, RTTN, MAP3K2, ATG7, CHSY3, EXOC1, HGSNAT, ADGRB3, HSP90AA1, ARMH3, CC2D2B, CIRBP, MAG, SLC24A2, IL17RA, EPSTI1, HLA-DPA1, CTTNBP2, HSPA1A, ZNF721, MBP, CTNNA2, RNF150, IFI44L, CLEC7A, GPATCH2L, PIK3C3, AVL9, EIF2AK2, NSRP1, CIITA, ACBD3, WNT2B, CNP, LPCAT2, RAP2A, GNB4, NUP93, MOB3B, STON2, MPPE1, DLEU7, ZBTB16, RGL1, ITGAX, BCAR3, CDV3, RANGAP1, CD226, LDB2, MX2, MAP4K3, PRKCA, PSPC1, FAM177B, ST3GAL6, MED12L, TUBB2B, ST18, TMEM117, TUBB2A, CTNNA3, C12orf76, ARMH4, NUP54, DUSP16, MSL2, SCRN1, PHTF2, ENTPD1, RAD51B, HSPH1, RPL21, WDFY4, FNBP4, CALM3, SAMD4A, CMSS1, SGCZ, NSMCE2, DPH6, KCNMA1, HLA-DRB5, ASCC3, HLA-DRA, CEPT1, SENP6, NAALADL2, UTY, RSAD2, TMEM144, EDA, ARHGAP15, SRGAP1, CMPK2, RICTOR, PLP1, WSB1, NR1D2, SLC38A9, KIAA1328, PLCXD3, GAS6, PARP14, FKBP5, TF, ELP3, UBC, LTC4S, TOR1AIP2, PLSCR1, ZFY, OAS1, EPM2A, FAR2, ITGAV, ATG14, SCD, STAT1, TNFRSF25, SLC18B1, TMEM178B, TMEM165, GAP43, ANKUB1, MRPS6, GCFC2, CAMK2D, RHEB, SLC35G2, SP110, FAM135A, RTN1, MOBP, DNHD1, AGPAT4, HLA-C, PLPP1, ATP5MC2, HEG1, PLCG2, SCARB1, ENPP2, PAQR3, IL1RAPL1, SMAD6, RIN3, RAB5A, STK38L, GLDN, VMP1, PDK4, MCF2L2, PDE4B, NLGN4Y

Column: 41593_2025_1936_MOESM2_ESM.xlsx-supplementary_table_13-Supplementary_Table_13_MERSCOPE_gene_panel
Genes (135): IL1A, SLC1A1, FAM107A, NEUROD1, LGALS1, PPM1G, LUM, PTEN, SUCLA2, EIF4EBP1, SLC32A1, CDH2, MYC, FGFR1, AGPAT5, RPS6KA2, NDUFA6, PROM1, FABP7, EGFR, CDKN2A, FLNA, SATB2, SDCBP, CREB1, HSPB1, OLFM1, CKMT2, CDK4, ADK, PAX6, IGFBP7, C3, KCNC1, CXCL8, OTX1, SOX3, FYB1, ANXA1, STAT3, PID1, GRB2, AARS1, TP53BP1, AQP4, PTPRZ1, NES, PRR5L, MCM2, STMN2, PDGFRA, ATCAY, DPYSL3, DHCR24, ADARB2, S100A16, SLC38A1, RPS6, CUX2, NUDCD3, HOPX, ATP6V1D, TAGLN, CD34, LHX6, RPS6KB1, GRSF1, AP3S1, TUBA1A, MFAP4, POU5F1, LAMTOR1, TSC1, CRYAB, NEFM, RORB, PHYKPL, BCL2, GLB1, NEFH, CHI3L1, OPALIN, IL6, FGFR2, RB1, TUBB3, GMNN, TFRC, GPNMB, NRGN, SPARC, MAP2, SLK, CTTN, NDUFB6, HIGD1A, CCNE1, CTNNA2, TPGS1, CYFIP2, CAB39, SNAP25, MMP3, HCN4, FKBP8, BAIAP2, FOXG1, LIFR, DLX1, DMGDH, DEPDC5, CAV1, CNTN2, SOX2, SCG2, RPTOR, RHEB, GAD1, HGF, VDAC1, NME7, COX7A2, TP53, DCN, WARS1, MT1G, DLX2, C16orf89, NEFL, TNC, ANXA2, TRAPPC6B, VIM, H2AX, MTOR

Column: 41593_2025_1936_MOESM2_ESM.xlsx-supplementary_table_14-Supplementary_Table_14_List_of_57_genes_up-regulated_in_DN_Convergent_DN-enriched_gene_signature
Genes (57): BCAS2, RNF34, NME7, NDUFAB1, ZYG11B, GLS, WDR7, NEFL, VPS53, PPM1G, USP15, PIK3R1, NEFM, COX7C, CNTN4, ADD2, ARMH4, TMTC1, GOT1, RAB6B, NUCLEOLIN, COX7A2, NRN1, KCNJ6, RC3H2, IPO11, GPR137C, TRIO, REEP5, NDUFS5, NWD2, ANKRD17, HMGCS1, PGK1, SYNJ1, GTF2H1, RAP1GDS1, ATP5F1B, OPA1, SQLE, PPP2R2C, PGBD5, ILF2, PDCD6IP, VDAC1, ZRANB1, SUCLA2, ST8SIA1, CNTN3, GRSF1, RGS6, ADAM23, POLR2B, RASGEF1B, SNX10, RIMS2, STARD4
